Paper: PMC12819672
Source: Rummagene, which extracts columns of genes from supplementary tables. Genes are given as human symbols even where the study used another organism, and not in the table's order.

Column: fbinf-05-1624329.nxml-TABLE_1-Gene
Genes (11): PCGF5, VPS13C, G6PC3, CPD, CREG1, GSTP1, BBX, TTYH2, BOK, NUDT8, LRRK2

Column: fbinf-05-1624329.nxml-TABLE_2-Gene
Genes (9): FOXM1, CS, EAF2, TRIM22, OCA2, PMPCA, SAMD3, GPR171, GSTP1

Column: fbinf-05-1624329.nxml-TABLE_3-Gene
Genes (13): GCA, KLRC1, WIPF1, CYTL1, SLC2A5, HEXD, ATP11A, XCL2, TTYH2, B2M, MCOLN2, GBP2, CIB2
